Paper: PMC3712624
Gene lists read by software from the paper's tables and supplementary files (Rummagene). Names were converted to human gene symbols, whatever the organism studied; row order is not kept.

Column: nihms386383.nxml--HOMOZYGOUSLY; nihms386383.pdf-1-HOMOZYGOUSLY_DELETED_GENE; NIHMS386383-supplement-1.pdf-25-HOMOZYGO_USLY_DELETED_GENE
Caption: candidates, including the ENO1 gene, which resides at the 1p36 tumor suppressor locus (See **Table 1**)  Collaterally homozygously deleted essential-redundant housekeeping genes in GBMTable 1 shows an evidence-based filtered list of genes homozygously deleted in GBM which are likely to execute an essential housekeeping function and have redundant (and potentially druggable) homologues. A more detail methods description is provided in Supplementary Table S1ENO2G6PDKIF1A/CNMNAT2/3UBE4AACO2/ACO3KLHL13PANK3KIF20A
Genes (9): ACO1, ENO1, H6PD, KIF1B, KIF20B, KLHL9, NMNAT1, PANK1, UBE4B

Column: nihms386383.nxml--TARGET; nihms386383.pdf-1-TARGET_HOMOLOGUE; NIHMS386383-supplement-1.pdf-25-TARGET_HOMOLOGUE
Genes (6): ENO2, G6PD, KIF20A, KLHL13, PANK3, UBE4A
